Source: Rummagene, which extracts columns of genes from supplementary tables. Genes are given as human symbols even where the study used another organism, and not in the table's order.

Genes (19): CENPV KIF2C MYC KNTC1 CDCA8 CDC25A KIF18B MCM7 CCNA2 POLA2 IL12A TOP2A CDCA5 MCM3 TK1 CEP55 NUF2 KIF14 ZWILCH
Column: 41467_2026_79033_MOESM1_ESM.pdf-16-Unnamed_0

Paper: PMC13789865
